Paper: PMC9767988
Gene lists read by software from the paper's tables and supplementary files (Rummagene). Names were converted to human gene symbols, whatever the organism studied; row order is not kept.

Column: DataSheet1.xlsx-Sheet1-Unnamed_1
Caption: Click here for additional data file
Genes (33): NLRC4, GPX4, IL18, GSDME, TIRAP, AIM2, PLCG1, IL1B, ELANE, IL6, PRKACA, PYCARD, NLRP2, GSDMA, NLRP1, TNF, GSDMC, GSDMD, CASP5, NOD2, NLRP6, GSDMB, CASP8, NLRP3, SCAF11, NOD1, CASP1, PJVK, NLRP7, CASP4, CASP3, CASP6, CASP9
